Gene lists read by software from the paper's tables and supplementary files (Rummagene). Names were converted to human gene symbols, whatever the organism studied; row order is not kept.

Genes (9): CENPU, DIS3L2, ECT2, IFT74, ODF2L, SGO2, ZC3H12C, ZGRF1, ZNF569
Column: fneur-05-00198.nxml--Gene_symbol
Caption: blast-TBI and control groups resulted in multiple down-regulated (Table 3) and up-regulated genes (Table **4**)  Significantly up-regulated genes comparing blast-TBI + PCD (N = 19) to control (N = 17) groupsDIS3L2ECT2MLF1IPZNF569C4orf21ODF2LZC3H12CIFT74SGOL2

Paper: PMC4191187
